Gene lists read by software from the paper's tables and supplementary files (Rummagene). Names were converted to human gene symbols, whatever the organism studied; row order is not kept.

Genes (1459): ADA RBBP4 CTRB1 TIPRL PRSS3 PGAP1 PEX10 NUP43 UBR5 ADCY9 RABAC1 SAP30 ELOB POLR1H DGKD ALG8 PHGDH LMNA MKS1 SMC3 SNRNP70 CLTB ODC1 FAF1 PHYH RPS3A PEBP1 RPS23 HSP90B1 STAT5A BANF1 LRPAP1 SHB CANT1 LAMP2 ATR TFCP2 TBL1Y TIMM8A HNRNPM AIPL1 CCNB1 NAAA INPP5E AGPS LAMC1 BCL2L1 EIF2B3 TAF4 MED4 CSNK1A1 PML CDIPT FBP2 ANP32B NCOR1 TMBIM6 GAD1 GGCX ENKUR NUP160 EFNB1 CRB1 CTTN PDIA4 SAFB2 DYRK2 PGM3 LTA4H CASP8 C1S TUBA1B AIFM3 LIN37 ESF1 WNT3 NUP210 EXOC7 CD2BP2 SPRY2 ILK GK2 PURA UTP18 PTH2R SCAMP3 SPRED1 PDHB ELOC NUP54 CTBP1 RNGTT RAN LDHB PRKX PGD NELFB ADH5 GPD2 RFC5 CZIB CYP7B1 CDC42BPA FNTB DNAJB1 DHX37 FEM1B SORD PSMC3 JMJD4 PRKCD PLPP1 PIGT CD36 FBXW11 PEX1 EIF3I ATP5F1B RAB27A NUP37 ZFYVE9 NUP35 ERCC3 ERLIN1 PABPC1 GTF2A2 UBE2N GSTM1 CDK9 SNX17 CTH ARPC5 COL9A2 TXK NUP133 DPM1 CD2AP SMARCE1 COG6 RPS6KA3 SDS TRIP6 SERINC3 KIF2A AXIN1 RNF144B IRAK4 SIRT1 ARG2 PRKAA1 ADK IL1R1 AMFR NID1 VAPB MBD4 GLS SNRPD1 PDE6D AAAS MLF2 CRTAP PRKCI PDK2 EDA BCL9 KLC1 ATP5MC1 TRAP1 ALG1 GNRHR VAV2 CHIC2 XAB2 HSPA5 PEX12 RPS15 SLC35E1 GRIP1 SARDH F13A1 UBE2K MRPL27 MNAT1 SMAD3 SAP18 TAT F8 NDUFA9 MAN2A1 HACD1 SOS2 RASA1 RXRA FOXO1 MSH6 CASK CENPA PAH SHKBP1 PSME3 ACTL6A POLR1A EXT2 POLE ERAP1 MED28 BIRC2 GNPDA1 TRAF5 SYNGAP1 MCEE NKIRAS1 CTPS2 MYBBP1A MED21 RPS4X RAB5A HGS FGF21 F11R MSX1 CTNNA1 NSUN4 POLR2A NBN PEX16 ACOT9 SH3GLB1 MRPL34 GRK5 EIF3F MYO5A PDE3B GPR84 RUVBL1 HSD17B12 YWHAE ACADL TAF11 MLH1 B3GALT6 ABI2 PI4KB TSFM GMDS GAS7 HNRNPU ABCD1 SOCS2 ARHGEF4 CAMK1 ACY1 NT5C3A BRAP ABAT ADAM10 SUFU DRC4 SDHA EIF2B2 TAF1 ELOA RECQL5 DBT LRSAM1 MYD88 OGDH ZDHHC17 EXTL3 HIPK2 AGL IMPDH1 PRPF3 RPL10 SHMT1 MID1 NPHP3 CDK5R1 SNRPD3 EIF3H GTF2H2 ZIC2 RABGGTA YBX1 CHEK2 WDR36 NEB FAU ALDH7A1 EIF4H ARID4B POLR2J NUP214 RRN3 BRF1 MRPL3 TAF5 ATN1 FER KHK HIBADH KIF3B PPP2R2C RIBC2 TGM2 MED18 DES ARPC1B UGDH PLRG1 GFM1 LGALS4 CACNB1 TAF13 WNT10A POLR2D TRAF6 RPS21 DGKQ GOT2 C1QBP TAF9 FEN1 MEN1 PNKP DAPK3 MAOB ELP2 PLIN2 LSM1 ETS1 DCAF13 RPS6 RASA2 NFASC MGAT4A RNF31 EIF2S1 PDE8A SMAD4 ABL2 PTK2 ELL DNAJA1 RGS2 RGS13 RAD51 OGG1 NUFIP1 ALG9 KYNU PPP2R5D SIN3A PDGFRB SAR1B CTNNB1 LBP PTPN4 NUP85 ARHGAP1 TRIP10 IDH3A RPS25 RPS20 KIAA0319 HGD CTDP1 ENDOG ALG12 LIMK1 GNG3 NDUFV2 ZFP36L1 MTR EIF3E MTBP CHKB PDCD6IP ENAH NCSTN ASF1B GPAA1 TARBP2 TBP SNRPA1 EIF3A FAM107A AKAP13 STXBP1 KPNA2 NPM1 CLIP1 APEX1 WDR3 CAT APBA1 NIPSNAP2 CSNK1D UBE2I ARL3 ATIC RASGRP2 TPO RAD18 KARS1 LRP5 TRAF7 PIK3C3 GPAM BMP4 PBK CBR1 GTF2E1 STRAP RHEB PLK1 SNRNP200 ELMOD2 CDK7 MED31 AK2 PIGF ACADVL HMGB1 ERCC4 TBC1D10A TSC1 ASH2L PARP1 PHKG2 PPP2CA SLC8A3 POLR2C AFF4 RAE1 EIF4G1 LIN54 RFC2 TACC2 LMO7 CYCS NGDN SARS2 UBAP2L ASS1 DTYMK ASNS PIGS MCFD2 TK1 PDHA1 C3 GTF2A1 RAF1 EYA2 BCAT1 AVPR2 GALNT10 MAP2K4 ATF4 RFC3 RPIA PLA2G4A GBA2 HTRA1 EXT1 PHKB CYP11B1 SUPT5H TXNDC5 MYLIP PTPN12 XRCC1 AP1M1 GTF2H3 CBFB ARHGEF6 PRPF19 FGF20 KRIT1 PSTPIP1 CHM DAZAP2 DNM1 PAX3 SMAD7 NFX1 ALG5 SRXN1 TGFB2 BLOC1S6 RPS17 ATP5PB LAMTOR3 SLC25A4 RPS6KB1 SH2B3 RCL1 MAPK14 FBXL2 BLOC1S2 EIF3C MRGBP CLK2 GBA1 TOMM20 EFNA5 MTHFR CAV1 CNGB3 DPP6 DLGAP4 NUP107 RFC4 MOS ADHFE1 RMND5B VKORC1 HDAC1 TPR BHMT SLC25A21 KANSL3 SLC40A1 ETFB TIMM10 ELP1 POLR1D TRIP13 GSK3B USP33 RHOA PPM1D FTCD CAPN3 SNW1 TCF3 QDPR TGFBR1 RUVBL2 CACNA1A ARRB1 PRPF40B SQSTM1 ARHGDIB AP1B1 UTP4 PLCB2 NAT10 FRS2 STK24 RIPK1 SEH1L SEC62 IVD GAA EPS15 IGF1R PKD2 DOLPP1 GABPB1 POLD2 PIGW POLA1 AHR KAT5 ZC3H7A LRP8 ATF2 DLAT MTRF1L FLNB BAG1 PIPOX GSTZ1 HSD17B4 ARHGAP5 GORASP2 CAMK2B FTSJ1 NUCLEOLIN IDH3B XPC RXFP2 TBC1D9 SYN1 UGCG POLR3A MAPKAPK2 AADAT ACTN2 FNTA PIGM PRKAR2A XYLB PICK1 MSH2 GNA11 MYO6 DLST CIB1 RPS7 CYP1B1 GNPAT CEBPZ ABHD14B PTGES2 PPOX ITPR3 ALDH3A1 TGFBRAP1 SPART USE1 GPX4 ANK2 ARFIP2 LDB1 HNRNPAB SCLY PEX11B NCBP1 EIF3G PIK3C2A SERPINB2 FKBP8 NFKB1 PHAF1 EIF3K ATG13 DYM EPHB2 NUCB2 DHX9 BCL7A GALE CBS CARM1 CHIT1 PDZK1 GRB2 MAPK1 GALK1 ACOT12 PNLIPRP2 DCK EIF3D PRKAB1 DNALI1 FAH ALDOB TNPO1 AMPH EPC1 CYLD ACTR6 PMP22 E2F1 RASL11B TNK2 UBA1 EIF4A1 MINPP1 PALS1 GMPR2 WNT9A RAD23B COL1A1 MYO1E RAB43 FEZ1 GSS GGT1 RDX EIF2S3 ADSS2 PTEN SYP BAG6 BMP7 HPS1 GNAI1 RCCD1 BACC1 RPS3 MED8 CYP3A43 GCDH HAAO NUP42 XYLT2 SET RBBP6 ACTR10 ERC1 EPS8 HIP1 UHRF1 NOL10 PACSIN1 UNG SFRP2 BBS2 AURKA CRADD DMD EIF5 HNRNPH2 NHERF1 PIGU PAFAH1B1 RPS14 RAB35 SMAP1 TAB1 EIF2AK3 NUP88 GNG10 PPP2R5A CA2 PNRC2 GALNT7 NDEL1 ELAC2 TSC2 RERE HEATR1 HSPB1 OPA1 NUP153 PFKP TRIB1 ATP5ME PTGS2 DYRK1B DBNL COMP MYL3 SIX1 MCM7 BCKDHB CALM2 PHKA2 HSPD1 ATP2A2 RNMT DICER1 IRS1 DDC SMAD5 CDH1 NT5C2 FECH DHH AK3 THNSL2 PIK3R4 PMS1 NOP56 GTF2B MAP2K1 MLXIPL AGPAT4 SUCLG2 PEX3 HSPA8 NUP93 HNRNPA1 PPP1R3C SMARCC2 PQBP1 ATRNL1 MRPL42 SDHAF2 RBKS PRKACA GGT7 ARID2 AGXT SYMPK ING4 SYK PLCD4 BBS7 SKP1 ACAA2 MDM2 MED7 CDK4 ARNT SH3BP1 UTP15 SCMH1 CPOX DAO TOPORS POLR2F AASDHPPT DDB1 IKBKB GCC2 IGBP1 LDHD ATP5F1D HSP90AA1 BIRC5 NCBP2 MAX PIP5K1B POLR3F RPA3 NXF1 AFDN TARDBP CNOT4 DDX31 AHCYL2 SP1 DNAJB11 DPAGT1 SUV39H1 NLRP2 MPHOSPH10 SELPLG YTHDC1 ACP5 POM121 CLCN5 NDUFS8 RRAS2 BYSL GUCY1A2 POLA2 ZMYM2 CAMKK1 ALDH1L1 MAPK8IP1 RAD50 FURIN GALNT1 IFT38 ADGRL1 PPIF GORAB TMED2 SND1 ACO2 PAFAH1B2 MPDZ BAG4 DKC1 MED22 ALDH6A1 HBZ EAF1 POLR2I PIGO MET LSM6 FRK NIN COX5B FADD PCCB SPI1 WNT7A ALG6 AMY1B PARD6B POLR2B ITGB1 WDR1 DAB1 EIF2B5 MFN2 POLD3 DENND10 DDX5 NUDT9 SYCP3 PAX6 ALDH18A1 SETD2 NOG H1-0 RPS26 MLLT6 GABARAP UROS SMARCA2 SAE1 DUSP4 TADA3 GPC5 MPDU1 ACHE GTF2F1 SIPA1L1 YEATS4 PCK1 UBE2B EIF5A CKM EIF3J RAC2 PMVK DIAPH3 SMURF2 SOD1 PLCB4 EXOC5 CSNK2A1 DTNBP1 SMC1A MRPL4 MMADHC PRDX4 PMM2 MED24 RPS15A SC5D GRIA2 CCNH MEAF6 RECQL CSK WRN HADHB RPSA CHCHD3 GAPDH LDB3 RPA2 PDE4A COP1 GRWD1 RNF2 SMARCD1 EIF2B4 NUP50 TP53I3 ITCH WBP11 ERCC2 SDHC TOMM70 AHCY MAFF NCK1 GNS RRP9 CRYAB HNF4A CSDE1 ATP6V0B POLR3B LEF1 PEX5 WNT5B KAT2B LIPA ASCC2 LIN9 EXO1 ADORA1 MTFMT PEX14 PEX13 PRMT1 STX1A ZBTB16 RPS13 PSAT1 MED29 PAK1 CYC1 POLR2L SMPD1 TOP1 MED13 PCBD1 CCDC91 ELP3 VBP1 AKT1 DGKZ H2AC18 AATF PFKFB4 SRCAP GLUD1 FTH1 NMRK2 HDAC11 BACE2 NDUFV1 ING3 STK11 FANCL NCF2 CDC25B PRKAG2 ATP6V1B2 MYLK RPL11 TRAIP PKM SLC25A15 MOB1B GTF2H1 SLC2A3 FLII BET1 ATP5F1E VHL SPG21 HIF1A AP2A2 PTPN1 DYNC1H1 NONO PLCG1 FH BCAP31 NOP14 LIG1 IDH3G SNRPB NTAN1 PDLIM1 ERCC5 CCNC CCND1 ALDH9A1 APTX XRCC6 XRCC4 DARS1 PRKAR1B NUMB DHCR24 EIF3B CRK GRB10 PHOSPHO1 UMPS CDYL GNL2 HIF1AN OAT TAF6 OLFM3 AMT IMP3 PEX19 ALDH3A2 BCLAF1 ATP5PF PMS2 XPA JUN CYBB FZD4 KCNJ2 RALBP1 CREB1 MPI MTMR1 ACSS2 CDC6 HSPA9 ERCC8 WBP2 MTSS1 MTMR9 SRSF3 CORO1B POLDIP3 ACVR2A DMAP1 FBL AASS DLD GNAS POLR2H XRCC5 IMMT RPS24 MAT1A PPP1R12A RAP2A BCR PCCA TNNC1 PCDH12 SLC1A1 G6PD WDR6 PYCR1 SSBP2 NMT1 RPS9 RELA ERCC1 TP73 SEC63 ZDHHC3 RNF4 MAP2 NT5C1B RPL4 IDS MVK PIAS1 MAP3K10 RCC2 CDH5 MYH9 FLT1 RTN4 STT3A ALDH2 CIT TPM2 BOP1 PRKCA PRPF6 CEP76 TM2D1 GCAT VIPAS39 SH3GL2 GMPPB HYOU1 MYC PITRM1 POLR2G TENT5A PPARGC1A HSPH1 SFRP1 CASR PRPS1 NUB1 RFC1 GATA3 CYBA GOT1 MED27 PIP4K2B PPA1 RPS27A HNRNPK NSF SIAH1 PDPK1 RPS5 PSMA1 DDX24 KANK2 RPS12 KANSL1 NME1-NME2 SHMT2 NAF1 RPS11 SRC SOD2 CDC40 NCAM2 SUCLA2 HTT SLC25A19 JAK2 UPF3B PARD3 CMSS1 MED12 SKP2 MED17 GMPS PXN EIF4E VIM NELFCD POLH HLCS GMNN ASPA MAML1 SPDYA UTP11 MRE11 UBOX5 RPN2 MINK1 USH1G SRF WIPF1 MRAS QPRT LIN7A PIK3CB NUP58 PRDX6 SDHB RGR ID2 ACTB PPP6C HDAC3 RBM39 IQGAP1 EIF1AX SSR4 ACAT1 CRAT SLC27A2 EGFR HMGCR DLG4 C11orf58 P4HB POLD1 GMPPA NHP2 EXOC8 SHC3 GAMT CLPB PIGK BCAR1 LAMB1 UBE3A STK4 TBCB FGD1 PDCD11 NEBL LONP1 PDCD10 ENO3 ACTG2 PAK5 RNF25 IKBKG UBQLN1 TNNT3 PKD1 PRPSAP1 MORF4L1 FHL2 DNAJA3 GPSM2 TMOD1 CUL2 PGGT1B NCS1 COQ5 TOR1A GSR SAV1 NOTCH2 RAB6B ACYP1 TP53INP1 LIG4 CHD8 TERT IMP4 DLL4 MGAT2 RIMBP2 RPS19 NOL6 NDUFS7 PSEN1 GPX7 RAB3A EIF2S2 PTPRF CALU SCO1 KPNA1 HMOX1 TFDP1 NEDD4 HEXB MTOR LRP6 SUPT16H TP53BP2 THBS1 SAMHD1 TGFBR2 PIGN KRR1 POLR1C HPD GPD1 MED25 TSG101 PPM1A PIK3R2 WWTR1 NDRG1 SMO GUCY1B1 EDC3 BLOC1S1 RYBP VPS72 RPA1 GSN POLB TFAP2A PAX9 MED6 NFKBIA MAPRE3 LEFTY2 SEC61G BBS5 POLR1B APH1A ALAD BRIP1 CS TAF1A CANX AGXT2 GALNT2 GART TIMM9 ATP5PD PSPH SREBF2 ACP1 SEC23A PTPRB FGGY CYP2D6 DDX52 E2F5 NDUFA12 PRPF4 TAF1B RAB11A MAPK8 FBN2 ABCD3 PEX2 BAX RBBP5 POLR3C HNF1B PPP2R1A AADAC PTPRM SPTAN1 BRCA1 FGFR2 IDUA WDR43 MTMR6 TCERG1 CP SMARCB1 RBL1 ALKBH8 DDX50 MIB1 CASP6 GRK2 POLR3H POU2F1 CYP4F11 NFE2L1 PTPN11 TIMM13 GRN NELFA CCS TOP2A UBXN1 MED14 DNAJC5 NDUFS4 PATL1 CASP3 ETFA PPP4R3A RPL18 RAD9A MED16 LDLR UNC119B PC NAE1 PDHX ATP5F1A DPYD GNB1 GTF2E2 PPT1 EEF1A1 PTBP1 CNTN1 PGM1 TYMS AKR1B10 ALPL RANBP2 TEP1 EPB41 TJP1 YY1 IKBKE CABLES1 GIPC1 UBTF RMDN3 USP7 PFN4 MTA2 CCNA1 BAP1 SLC1A2 IFNAR1 DOK5 SAMD4B RPS8 CHEK1 TBL3 SOX8 FMR1 CBL KAT8 DVL2 OCRL FCER2 SAMD3 SETDB1 BSCL2 RPS16 UPB1 ATP5F1C ACSS1 FSCN1 SNAPC3 ACOT13 MAP3K7 GPT GTF2F2 MARK4 SUCLG1 PYGM B4GALT1 VPS33B
Column: mmc3.xlsx-6_full-ORF_filtered-Human_Gene_Name
Caption: Supplementary material

Paper: PMC4528069 (part 5 of 5)
